Source: Rummagene, which extracts columns of genes from supplementary tables. Genes are given as human symbols even where the study used another organism, and not in the table's order.

Genes (5): C2, C3, C4A, C5, C6
Column: jpts-29-1318.nxml--Younger_adults_n_12
Caption: The participants’ characteristics and results of assessment are presented in **Table 2**  Participant characteristicsMale, n (%)Female, n (%)Mean (SD), rangeC2C3C4C5C6

Paper: PMC5574361
